Paper: PMC5595821
Source: Rummagene, which extracts columns of genes from supplementary tables. Genes are given as human symbols even where the study used another organism, and not in the table's order.

Column: 41598_2017_11568_MOESM1_ESM.doc-0-Primer
Caption: (TransGen Biotech, Beijing, China) according to the instructions. The virus genes were divided into **1**  Supplementary Information
Genes (12): ATP5PF, F8, CD1C, F7, F9, F10, F3, F5, F2, F11, CD1A, CD1D
